Paper: PMC8241725
Source: Rummagene, which extracts columns of genes from supplementary tables. Genes are given as human symbols even where the study used another organism, and not in the table's order.

Column: ijbsv17p2205.nxml--Gene_markers
Caption: (Table **2**)  Infiltrated levels of immune cell signatures with HK3 mRNA expression in ccRCCPurityPCD8ACD8BCD3DCD3ECD2CD19CD79ACD86CD115 (CSF1R)CCL2CD68IL10INOS (NOS2)IRF5CD80COX2 (PTGS2)CD163VSIG4MS4A4ACD66b (CEACAM8)CD11b (ITGAM)CCR7KIR2DL1KIR2DL3KIR2DL4KIR3DL1KIR3DL2KIR3DL3KIR2DS4HLA-DPB1HLA-DQB1HLA-DRAHLA-DPA1BDCA-1 (CD1C)BDCA-4 (NRP1)CD11c (ITGAX)T-bet (TBX21)STAT4STAT1IFN-γ (IFNG)TNF-α (TNF)GATA3STAT6STAT5AIL13BCL6IL21STAT3IL17AFOXP3CCR8STAT5BTGFβ (TGFB1)PD-1 (PDCD1)CTLA4LAG3TIM-3 (HAVCR2)GZMB
Genes (45): BCL6 CCL2 CCR7 CCR8 CD163 CD19 CD2 CD3D CD3E CD68 CD79A CD80 CD86 CD8A CD8B CTLA4 FOXP3 GATA3 GZMB HLA-DPA1 HLA-DPB1 HLA-DQB1 HLA-DRA IL10 IL13 IL17A IL21 IRF5 KIR2DL1 KIR2DL3 KIR2DL4 KIR2DS4 KIR3DL1 KIR3DL2 KIR3DL3 LAG3 MS4A4A OCA2 STAT1 STAT3 STAT4 STAT5A STAT5B STAT6 VSIG4
